Source: Rummagene, which extracts columns of genes from supplementary tables. Genes are given as human symbols even where the study used another organism, and not in the table's order.

Genes (5): ADCY2, ADCY1, ADCY4, ADCY3, SMN1
Column: materials-15-01849.nxml--Mixture; materials-15-01849.nxml--Mixture_Type
Caption: immersion cycle under different acid conditions. Figure 9 shows the fatigue test results and **Table 5**  The fatigue life fitting equation of each asphalt mixtureAC1AC2AC3AC4SMAOGFC

Paper: PMC8911858
